Paper: PMC11418045
Source: Rummagene, which extracts columns of genes from supplementary tables. Genes are given as human symbols even where the study used another organism, and not in the table's order.

Column: IANN_56_2404550.nxml-Table_1-Potential_targets
Genes (39): ADAM17, ALB, ANG, APOA2, AR, CA2, CCNA2, CDK2, CES1, CHEK1, DCK, DPP4, DUSP6, EGFR, ESR1, ESR2, ESRRG, F2, FGFR1, GC, GSR, HSD11B1, HSD17B1, HSPA8, MAPK14, MIF, MMP13, MMP8, NOS3, NR3C2, PCK1, PDPK1, PGR, PIM1, PNP, PYGL, SHBG, STS, TTR

Column: IANN_56_2404550.nxml-Table_1-Potential_targets_1
Genes (38): ADH5, AHCY, AKR1B1, AKR1C1, AKR1C3, ALDH2, ATAD5, BGLAP, BMP2, BRCA1, CCL27, CD36, CDK6, CTNNA1, FGFR2, HDAC5, HK1, HPN, HSP90AA1, KDR, KIF11, MAPK8, NPC1, NR1H4, PLAU, PTGS2, PTPN11, RASD1, REG1A, SMN1, SMN2, SOD2, SULT2A1, TP53, UGT1A1, UGT1A10, UGT1A7, UGT1A9

Column: IANN_56_2404550.nxml-Table_1-Potential_targets_2
Genes (36): ABCC1, AHR, BCL2, BMP6, CASP3, CASP9, COX5A, CRYZ, CYP11A1, CYP17A1, CYP19A1, CYP1A2, CYP21A2, CYP24A1, FAS, FASLG, FBXW7, HAS3, HSD3B2, JUN, LDLR, LIF, MCL1, PARP1, PECAM1, PIK3CG, PPARA, PPARG, PPARGC1A, SCARB1, SELE, SNAI2, SOD1, TNFSF11, USP5, VCAM1

Column: IANN_56_2404550.nxml-Table_1-Potential_targets_3
Genes (39): ABCB1, ABCG2, ACHE, ADORA1, ADRB2, ALOX12, ALOX15, CA12, CA3, CA9, CBR1, CHRM1, ERCC5, ESRRB, FEN1, GSK3B, HSD17B2, IL2, IL4, MAOA, MAOB, NOS2, NOX4, PFKFB3, PON1, PRSS1, PTGS1, PTPN1, PTPRS, RAF1, RXRA, SIRT1, SLC6A2, SLC6A3, SLC6A4, TLR9, TNKS, TNKS2, XDH

Column: IANN_56_2404550.nxml-Table_3-Core_target
Genes (6): ALB, CASP3, EGFR, ESR1, JUN, TP53
